Paper: PMC5445200
Gene lists read by software from the paper's tables and supplementary files (Rummagene). Names were converted to human gene symbols, whatever the organism studied; row order is not kept.

Column: jptm-2016-12-20.nxml--Gene_symbol
Caption: Kit (Life Technologies) was used to generate cDNA. TaqMan gene expression assays (Applied Biosystems) (**Table 2**)  TaqMan assays used for qRT-PCR expression profilingCCL1CCL2CCL5CCL7CCL15CXCL1CXCL5CXCL10CXCL12IL8CCR1CCR2CCR5CCR8CXCR1CXCR2CXCR3CXCR4IL1AIL1BIL4IL10IL17AIFNGTNFLGALS1LGALS3LGALS8LGALS9AIGFBP1PAEPHOXA9HOXA10HOXA11PTGER2PTGESPTGS2ESR1ESR2PGRMC1PGRMC2PGRFOXP3GATA3RORCTBX21GAPDHRPLPO
Genes (47): CCL1, CCL15, CCL2, CCL5, CCL7, CCR1, CCR2, CCR5, CCR8, CXCL1, CXCL10, CXCL12, CXCL5, CXCL8, CXCR1, CXCR2, CXCR3, CXCR4, ESR1, ESR2, FOXP3, GAPDH, GATA3, HOXA10, HOXA11, HOXA9, IFNG, IGFBP1, IL10, IL17A, IL1A, IL1B, IL4, LGALS1, LGALS3, LGALS8, LGALS9, PAEP, PGR, PGRMC1, PGRMC2, PTGER2, PTGES, PTGS2, RORC, TBX21, TNF
